Paper: PMC4761722
Source: Rummagene, which extracts columns of genes from supplementary tables. Genes are given as human symbols even where the study used another organism, and not in the table's order.

Column: aging-08-192-s002.docx-1-Target
Caption: miR-320a targets are involved in proliferation, apoptosis, cell cycle, differentiation, migration and substance metabolism (**Supplemental Table 2**)
Genes (17): ARPP19, BANP, BMI1, CDK6, ETS2, FASN, GNAI1, HSPB6, IGF1, IGF1R, ITGB3, MAPK1, MCL1, MMP9, NRP1, SRF, TFRC
